Gene lists read by software from the paper's tables and supplementary files (Rummagene). Names were converted to human gene symbols, whatever the organism studied; row order is not kept.

Genes (6): CCL22 CCL28 CCL5 CTLA4 IL10 LAG3
Column: WJG-27-2994.nxml--Unnamed_0

Paper: PMC8192285
